Source: Rummagene, which extracts columns of genes from supplementary tables. Genes are given as human symbols even where the study used another organism, and not in the table's order.

Genes (243): ACTL6B, ACTRT2, ADAMTSL2, ADM, AIRE, ALOX5AP, APOA1, APOD, ARHGAP22, BPIFB2, BST2, C1orf105, C3, C5, CA4, CACNA1G, CACNA2D2, CAMK2B, CAMP, CARD11, CASP1, CCDC136, CCL19, CCL2, CCL20, CCL26, CCL5, CCN1, CCR7, CD5, CD79A, CDH15, CDKN2B, CFB, CGB1, CGB5, CKM, CLCNKA, CMPK2, COL1A1, COL5A1, CRCT1, CRYAA, CSH1, CSH2, CSHL1, CSRNP1, CST1, CTSL, CXCL10, CXCL11, CYP1A2, CYP24A1, CYP2J2, CYTH4, DDX60, DES, DHX58, DNAJA4, DNASE1L3, DNMT3L, EIF2AK2, ELFN2, EPSTI1, EPX, FGF21, FLNC, FSCN1, GAS6, GAST, GATA5, GBP1, GH1, GNLY, GPSM1, GPX3, GUCA2B, H2AC20, HBA2, HBB, HBG1, HBG2, HCK, HELZ2, HES4, HLA-B, HLA-C, HLA-DQA1, HLA-DQB1, HOXA10, HOXA11, HSPA1A, HSPA6, IFI27, IFI35, IFI44, IFI44L, IFI6, IFIH1, IFIT1, IFIT2, IFIT3, IFITM1, IFITM2, IFITM3, IGFL1, IGFN1, IL17C, IL2RB, IL32, IRF7, IRF9, ISG15, ITIH3, ITLN1, ITLN2, KCNH2, KCNQ2, KIF1A, KLK5, KLK7, KRT10, KRT14, KRT16, KRT17, KRT18, KRT24, KRT6A, KRT6B, KRT6C, KRT72, KRT73, KRT74, KRT75, KRT8, KRT80, KRT81, KRT85, KRT9, LAMP3, LCE2C, LILRA3, LRRC32, LSP1, LTF, MATN4, MLLT11, MLN, MMP10, MMP9, MPP1, MS4A10, MS4A15, MT1B, MT1M, MT4, MUC21, MX1, MX2, MYH6, MYH7, MYL2, MYL7, NES, NOS2, NPPA, NRXN2, OAS1, OAS2, OASL, PADI2, PADI3, PADI4, PARP12, PARP14, PARP9, PDGFB, PHF11, PI3, PLEKHA4, PLSCR1, PRDM8, PSMB8, PSMB9, PTPRC, RAB3IL1, RASGRP3, RIGI, RIPOR3, RSAD2, S100A7, S100A8, S100A9, SBSN, SCGB2A1, SCGB2A2, SCNN1D, SDSL, SEMG1, SERPINA3, SERPINE2, SERTAD1, SETD1B, SLC15A3, SLC22A11, SLC26A4, SMPDL3A, SOX18, SOX8, SP100, SP110, SP140L, SPIRE1, SPOCK2, SPRR1A, SRARP, STAT1, TAP1, TDRD7, THEM5, TKTL1, TMEM140, TMPRSS3, TNFRSF18, TNFRSF4, TNNC2, TNNT2, TNNT3, TPSAB1, TPSD1, UBE2L6, ULBP2, USP18, UTS2, VASN, VSIG8, VWF, WDFY4, WFDC12, WNT3, XAF1, ZC3HAV1, ZFAND2A
Column: 13073_2021_996_MOESM3_ESM.xlsx-AIRE-HIT
Caption: for viral RNA [49], which upon binding to RNA leads to the activation of IRF**3**  Additional file 3. Supporting data for Cluster 1 genes (Complete list of HITs and functional enrichment results)

Genes (10): CDC37, DUSP16, FOXD1, KSR1, PPM1G, SATB1, SMAD7, TAGAP, TTPAL, YDJC
Column: 13073_2021_996_MOESM4_ESM.xlsx-OVERVIEW-Gene
Caption: Additional file 4. Supporting data for Cluster 2 genes (Complete list of HITs and functional enrichment results)

Genes (337): ABCB6, ABCD1, ACACB, ACKR4, ADAM28, ADGRG7, ADIRF, AGT, AKAP19, AKR1B10, AKR1B15, AKR1C2, AKR1C3, AKR1C4, ALDH1A1, ALDH3A1, ALDH3A2, ALDH5A1, ALOX5, APLF, AQP11, ARSA, ARTN, ASCL2, ASS1, ATF3, ATP10B, ATP2B4, ATP6V1B1, ATXN2L, B4GALNT1, BAAT, BACE1, BCAS1, BMF, BTN3A2, C1orf115, CA11, CAPN9, CASP1, CBFA2T2, CD68, CDH17, CDHR5, CDKN2B, CDX1, CDX2, CEBPA, CELF3, CFB, CFD, CHD6, CHP2, CHPF, CHST13, CLYBL, CNIH2, CNN3, COXFA4L3, CPEB2, CRACDL, CRAT, CTIF, CYBRD1, CYP1A1, CYP1A2, CYP1B1, CYP4F11, CYP4F12, DAPK1, DDC, DENND11, DENND1B, DGCR2, DHDH, DNAJB4, DNMT3A, DSE, DTNB, DVL3, DYRK1B, DYRK3, ECHDC2, EEIG1, EHHADH, ELF3, ENPP2, EPHX1, EPHX2, ETS1, EXT1, F8, FAM53B, FBLN7, FBXO2, FCGBP, FFAR2, FLRT3, FOSL2, FOXD1, FOXO3, FRAS1, FSCN1, FTH1, FUT2, FZD7, G6PD, GAB2, GAS6, GCLC, GCNT1, GDF15, GFI1, GFOD1, GLIS3, GPSM1, GPX3, GSDMB, GSTA1, GSTM1, GSTM4, H1-2, H2BC5, HEPACAM2, HES4, HES5, HGD, HPGD, HSPA12A, HSPA1A, HSPA6, IGSF3, IHH, IL7, INAVA, INSM1, IQCN, IYD, JAG2, JDP2, KCNH2, KCNK5, KCTD12, KIF18B, KLF4, KLK12, KMT2E, KRT16, KRT17, KRT24, KSR1, LAMB1, LARGE1, LDHD, LHFPL2, LRFN3, LRRC26, LRRC31, LTBP1, MAFG, MAP2, MAPK3, MDK, MECP2, MERTK, MID1, MKNK2, MLLT11, MMP15, MMP24, MOB3C, MT3, MTCL2, MUC13, MUC2, MUC20, MYH14, MYO1B, MYO1D, MYT1, NCF2, NCKAP5L, NCOA1, NECTIN3, NEUROD2, NEUROG3, NOP2, NPDC1, NPNT, NQO1, NR1H4, NTN4, NTN5, NUMA1, OCLN, OSGIN1, PACS1, PAK4, PALLD, PANX2, PARM1, PAX4, PCED1B, PDE5A, PDZK1, PDZK1IP1, PDZRN3, PF4, PGD, PHGR1, PIGR, PIM1, PIP5K1B, PKIG, PKN1, PLA2G2A, PLBD1, PLCE1, PLEKHG6, PLIN4, PLSCR4, PLXNA3, PRAP1, PROM1, PROS1, PRR5L, PRXL2A, PSMB9, PTGR1, PTPRH, RAB3IL1, RALGPS1, RAP1GAP, RARRES1, RARRES2, RASD1, RBKS, RELL2, RETREG1, RGS4, RHOB, RHOU, RHOV, RIT1, RNF19A, RPS6KA2, SACK1E, SBK1, SCAMP5, SCG2, SCG5, SCGN, SCNN1D, SDCBP2, SECISBP2L, SELENOP, SEMA4G, SEPTIN3, SETBP1, SEZ6L2, SF1, SGSH, SI, SLC16A14, SLC17A4, SLC22A23, SLC25A29, SLC38A10, SLC39A5, SLC44A4, SLC4A2, SLC51A, SLC7A7, SLCO2B1, SLPI, SMARCC2, SOX7, SP100, SPEF2, SPINK1, SPSB1, SRPK3, SRXN1, SST, ST6GALNAC1, STAT2, STRN4, STXBP1, SUSD2, SUSD6, SYNPO, SYT7, TAGLN, TAPBP, TBC1D9, TBX3, TCN2, TENT5A, THBS2, TIMP2, TMCC3, TMEM132A, TMEM94, TMTC4, TNNC1, TNNC2, TNNT3, TNS3, TOR2A, TP53I11, TP53INP1, TRIP6, TRPV6, TSKU, TXNRD1, UBA7, UCP2, UGT1A6, UGT2A3, UGT2B17, UGT2B7, UNC93A, UPK3B, USH1C, USP12, USP54, VGLL1, VPS18, VPS39, VSIG2, WFDC2, WNT1, WNT11, ZNF219, ZNF436, ZNF862, ZNFX1
Column: 13073_2021_996_MOESM4_ESM.xlsx-KSR1-HIT
Caption: Additional file 4. Supporting data for Cluster 2 genes (Complete list of HITs and functional enrichment results)

Genes (265): ABCB1, ACACB, ACKR4, ADGRG7, ADH1A, ADH1C, ADH6, AGXT, AKAP19, AKR1C4, ALDH5A1, ALOX5AP, AMT, ANKRD65, ANO9, ANPEP, AOC1, APOBR, AQP11, ARHGEF10L, ARSA, ARSD, ASCL2, ASS1, ATP10B, C1orf115, CACNA1D, CAPN13, CASP1, CAST, CD68, CD74, CD99, CDC42EP5, CDH17, CDHR5, CDX1, CDX2, CELF3, CFB, CGNL1, CHP2, CHST6, CKMT1A, CKMT1B, CLCA4, CLYBL, CNIH2, CNN3, COXFA4L3, CRACDL, CRYL1, CTSO, CYBRD1, CYP27A1, CYP2J2, CYP4V2, DDC, DEF6, DEPTOR, DGKA, DPEP1, DPP4, DSE, DYRK3, EFHC2, EHHADH, ENPP2, EPHX2, EPSTI1, ETS1, FABP6, FAM131B, FAM3D, FCAMR, FCGBP, FCGRT, FCMR, FFAR2, FOLR1, FRAS1, FUT2, GAMT, GAS6, GBP1, GCG, GCNT1, GGT6, GLIS3, GPA33, GPC3, GPR15LG, GSDMB, HEPACAM2, HEPH, HES6, HNF4A, HPGD, HSD11B2, IFI44, IFI44L, IFI6, IFIH1, IFIT1, IFITM1, IFITM3, IHH, IL7, INSM1, IRF9, ITPR2, IYD, KAT2B, KCNF1, KCNH2, KCNJ2, KCTD12, KIZ, KLK12, KRT40, LCE1E, LGALS2, LMO2, LRRC26, MAFB, MAMSTR, MAOA, MAP2K6, MARCHF3, MATN2, MDK, MESP1, MGAT4A, MID1, MOB3B, MOGAT3, MPP1, MS4A8, MT1F, MT3, MTCL2, MUC13, MUC2, MX1, MX2, MYT1, NAAA, NCOA1, NECTIN3, NEUROD2, NEUROG3, NME4, NPNT, NR1H4, NR3C2, NUAK2, OBSCN, OCLN, OTULINL, PARM1, PARP9, PAX4, PBX1, PDE6A, PDZK1, PDZRN3, PF4, PHGR1, PI3, PIGR, PLA2G4F, PLBD1, PLCE1, PLCL2, PLSCR4, PLXDC2, PMP22, PON3, PPP1R14D, PROS1, PROX1, PRR15L, PRXL2A, PSMB9, PTGDR2, PTGER4, PTPRO, PUS10, RALGPS1, RAMP1, RARRES2, RASD1, RASL11A, RBKS, RBP4, RCOR2, REG4, RETREG1, RGL1, RGS4, RHOU, RIIAD1, SACK1E, SALL4, SATB2, SBK1, SCAMP5, SCG2, SCG5, SCGN, SELENBP1, SEPTIN3, SESN1, SETBP1, SEZ6L2, SH3BGRL, SI, SLC12A2, SLC15A3, SLC16A14, SLC17A4, SLC26A3, SLC39A5, SLC3A1, SLC40A1, SLC51A, SLC7A7, SLC7A9, SLPI, SMIM24, SMIM3, SORBS2, SPEF2, SPTLC3, SRPK3, SST, ST6GALNAC1, SUSD2, SYNPO, TAPBPL, TCEA3, TCTN1, TDO2, TENT5A, TENT5C, TFF3, TMCC3, TMEM171, TMTC4, TNFRSF11B, TNFRSF14, TNNC2, TRABD2A, TRIM54, UBA7, UGT2A3, UGT2B17, UNC93A, USP12, VIL1, WNK2, ZIC2, ZNF358, ZNF362, ZNF862
Column: 13073_2021_996_MOESM4_ESM.xlsx-DUSP16-HIT
Caption: Additional file 4. Supporting data for Cluster 2 genes (Complete list of HITs and functional enrichment results)

Genes (23): ANKRD55, CDC37, CDX2, CELF3, CHP2, CLDN1, COXFA4L3, CPLX3, ENPP2, ERN2, FFAR2, LCE1E, NEUROD2, PAX4, PLBD1, PMP22, SI, SLC16A14, SLPI, TNNC1, TNNC2, UNC93A, UPK2
Column: 13073_2021_996_MOESM4_ESM.xlsx-CDC37-HIT
Caption: Additional file 4. Supporting data for Cluster 2 genes (Complete list of HITs and functional enrichment results)

Genes (27): ALDH2, ANKRD65, ASCL2, BPNT1, CABP7, CCDC126, CDKL3, CELF3, COL4A6, ENPP2, FFAR2, FOXJ1, GC, KCTD12, MUC2, NEUROD2, PAX4, REEP6, SLC39A5, SP110, SST, SUSD2, TAGAP, TMEM135, TTLL9, WDR59, YBX2
Column: 13073_2021_996_MOESM4_ESM.xlsx-TAGAP-HIT
Caption: Additional file 4. Supporting data for Cluster 2 genes (Complete list of HITs and functional enrichment results)

Genes (19): CABP7, CD58, CKM, COXFA4L2, DPP4, FABP6, FAP, LMNTD2, MUC2, NUPR1, P4HA2, PROS1, RGS2, SI, SLC11A2, SLC39A5, TAGAP, TFF3, TTPAL
Column: 13073_2021_996_MOESM4_ESM.xlsx-TTPAL-HIT
Caption: Additional file 4. Supporting data for Cluster 2 genes (Complete list of HITs and functional enrichment results)

Genes (192): ACOT2, ACSS2, ALDOC, AMT, ANG, ANKRD65, ANXA6, APOBEC3G, APOC1, ARMCX3, ARSD, ASCL2, ASS1, ATF3, ATP10B, ATP6V1B1, BBS1, BCAS1, BNIP3L, BRSK1, BTN3A2, CA11, CACNA1D, CAMK2B, CAPN12, CAPS, CCDC126, CCDC69, CDH15, CDKN1C, CELF3, CGNL1, CHP2, CLYBL, CNIH2, COXFA4L2, CRNN, DBN1, DEPP1, DEPTOR, DNAJC12, DNAJC4, DNALI1, DTNB, DYNC2LI1, DYRK1B, DYRK3, ENPP2, FABP6, FAM13A, FCGRT, FFAR2, FOLR1, FOXA3, FOXJ1, FUT2, FXYD2, GDF15, GFI1, GPSM1, GRAMD1A, GUCA2B, H2AC25, H2AC6, H2BC5, HEPACAM2, HERPUD1, HES6, HID1, HLA-DMA, HLA-DMB, HYAL1, IDH1, INSIG1, KCNF1, KCNH2, KLHL24, KLK12, KRCC1, LCN15, LDAF1, LEF1, LHPP, LIAT1, LMNTD2, LPIN1, LRRC26, LSS, MARCHF3, MDK, MGAT3, MS4A8, MSMO1, MT3, MUC2, MVD, MXD4, MYOM3, MYT1, NAT14, NEUROD2, NFE2, NME4, NOSTRIN, NXPH4, OR51E1, OSCP1, OTULINL, P4HA1, P4HA2, PAX4, PDZRN3, PLBD1, PLEKHB1, PLPP1, PLTP, PMM1, PMP22, PNMT, PRXL2A, PTP4A3, RAB26, RAMP1, RCOR2, RIIAD1, RNASE4, RNF128, RORC, RPS29, RPS6KA2, SBK1, SCAMP5, SCD, SCG5, SCNN1D, SELENBP1, SEPTIN3, SLC16A4, SLC22A23, SLC22A4, SLC29A4, SLC2A6, SLC39A5, SLC3A1, SLC40A1, SMAD7, SMIM1, SPAG4, SPATA20, SPEF2, SPIRE2, SRPK3, SST, ST6GALNAC2, ST6GALNAC6, SULT1A1, SYNE4, SYNPO, SYT7, TBXAS1, TCEA3, TCEAL8, TCTN1, THNSL2, TM7SF2, TMEM132A, TMEM25, TMPRSS4, TNNC2, TP53INP1, TPPP3, TRABD2A, TRAPPC6A, TRIM54, TSC22D3, TTR, TUBB2B, TXNIP, USH1C, VIL1, VSIG2, WFDC2, YPEL2, YPEL3, YPEL5, ZDHHC1, ZDHHC11, ZG16B, ZNF277, ZNF358, ZNF446, ZNF467
Column: 13073_2021_996_MOESM4_ESM.xlsx-SMAD7-HIT
Caption: Additional file 4. Supporting data for Cluster 2 genes (Complete list of HITs and functional enrichment results)

Genes (16): BNIP3L, CABP7, CKB, CKM, COXFA4L2, FAP, MS4A8, NXPH4, P4HA1, PGM1, PLBD1, PPP1R1B, RARRES2, SLC11A2, SLC39A5, TCN2
Column: 13073_2021_996_MOESM4_ESM.xlsx-FOXD1-HIT
Caption: Additional file 4. Supporting data for Cluster 2 genes (Complete list of HITs and functional enrichment results)

Genes (32): ACTRT2, ADGRL1, ANKRD37, ANKZF1, BNIP3L, CA9, CABP7, CLIC3, COXFA4L2, CYP24A1, DYNC2I1, FADS1, FAM162A, IL1R1, ILDR1, KDM3A, LDHA, LMNTD2, LRRC32, NXPH4, P4HA1, PFKFB3, PGM1, PLOD2, PLXNB3, PROS1, RIMKLA, SLC11A2, SLC16A14, SP140, SPAG4, YDJC
Column: 13073_2021_996_MOESM4_ESM.xlsx-YDJC-HIT
Caption: Additional file 4. Supporting data for Cluster 2 genes (Complete list of HITs and functional enrichment results)

Genes (95): ABCG1, ADM, AGPAT3, AGT, ANXA6, APOBEC3B, APOBEC3C, APOBEC3D, APOBEC3F, APOBEC3G, ASCL2, ASGR1, B2M, BST2, CA4, CCL5, CDH15, CFB, CIMAP1B, COXFA4L2, CXCL10, DEF6, DHX58, EPSTI1, FCGRT, H1-2, H2AC20, H2AC6, H2BC12, H2BC5, HELZ2, IFI35, IFI44, IFI44L, IFI6, IFIH1, IFIT1, IFITM1, IFITM3, IRF7, ISG15, LAMP3, LMNTD2, MX1, MX2, NICN1, NT5E, OAS1, OAS2, PARP10, PARP12, PARP14, PARP9, PECR, PHF11, PLEKHA4, PLSCR1, PML, PNCK, PPM1G, PSMB8, RASIP1, RIGI, RIIAD1, RNF150, RORC, SACK1C, SALL4, SCNN1D, SELENOP, SLC15A3, SLC26A4, SLC8A2, SP100, SP110, SP140, SP140L, STAT1, STAT2, TAP1, TCTN1, TGFB3, TH, TMEM17, TMT1A, TMX4, TNFSF15, TNNI3, TSPAN32, TYMP, UBA7, UBE2L6, USP18, XAF1, YPEL1
Column: 13073_2021_996_MOESM4_ESM.xlsx-PPM1G-HIT
Caption: Additional file 4. Supporting data for Cluster 2 genes (Complete list of HITs and functional enrichment results)

Genes (263): ABCC6, ABTB3, ACACB, ACOX2, ACP3, ADGRG7, ADPRH, ADRB2, AGMAT, AGT, AHRR, AIF1L, ALDH2, ALDH5A1, ALOX5AP, AMT, ANG, ANKRA2, ANKRD1, ANKRD29, AOC1, APOBEC3C, APOBEC3D, APOBEC3F, APOBEC3G, ARHGDIB, ARSL, ATP10B, ATP6V1B1, AXL, B2M, B4GALT4, BBOF1, BEAN1, BMP2, C1QTNF12, C3, C4BPA, CALCOCO2, CAST, CCDC69, CD14, CD163L1, CD74, CD99, CDCA7, CDH3, CDHR4, CDX1, CEBPA, CEMIP, CFD, CGNL1, CHST13, CHST4, CKB, CKM, CKMT1A, CKMT1B, CLDN11, CLIC3, CLIC5, CLU, COXFA4L3, CPVL, CST1, CTSL, CTSV, CXCL11, CYP24A1, CYP27A1, CYP2S1, DBP, DDC, DEFB1, DEPTOR, DHX58, ECI2, EEPD1, ENPP5, EPAS1, EPHB2, EPHX2, EPSTI1, ERP27, EVA1C, EVL, FAM3D, FBLN7, FCAMR, FCGRT, FCMR, FGFBP1, FGFR3, FLRT3, FNDC4, FOLR1, FUT2, G0S2, GALNT10, GAMT, GAS6, GCKR, GDPD5, GLRX, GNA14, GPR15LG, GPX8, GSDMB, H2AC6, HEPH, HLA-C, HMGN3, HPGD, IDH1, IFI35, IFIT1, IFIT3, IGFBP4, IGFL2, IHH, IL18R1, IL1R1, IL1R2, IL20RA, IL20RB, IL6ST, IRF8, ISYNA1, IYD, JDP2, KCNMB4, KLF4, LAMA3, LAMC2, LEFTY1, LGALS3, LIPG, LMCD1, LPAR6, LTBP1, LUM, MAGED2, MDK, MMP24, MPP1, MPZL2, MR1, MTSS1, MX2, NAAA, NAV2, NDNF, NEDD9, NEURL3, NFE2, NHERF4, NME4, NPNT, NT5E, NTN4, NUPR1, OVGP1, P3H2, PAQR8, PARM1, PDE5A, PDLIM1, PDZK1IP1, PHF11, PHGDH, PHGR1, PIGR, PKIG, PLAC8, PLAU, PLBD1, PLEKHA4, PLEKHF1, PLPP3, PLSCR1, PLSCR4, PML, PON3, PPP1R14D, PRCP, PRKACB, PRM2, PROS1, PRSS1, PRSS2, PRSS36, PRXL2A, PSMB8, RARRES1, RARRES2, RBP2, RCBTB2, RETREG1, RHOU, RIIAD1, RNASE1, RNASE4, RORC, S100A9, SERPINA3, SERPINE1, SGSH, SLC15A3, SLC16A4, SLC2A12, SLC2A13, SLC39A5, SLC51B, SLCO2B1, SLPI, SMPDL3A, SNTB1, SOCS1, SORBS2, SORL1, SOWAHA, SPEF2, SPINK5, SPTLC3, SQOR, SRPK3, ST3GAL5, ST6GAL1, ST6GALNAC1, SUSD1, SYNPO, SYT12, TACSTD2, TAPBPL, TBXAS1, TCEA3, TCEAL1, TEX11, THNSL2, TINAG, TMSB4X, TNFAIP3, TNFRSF18, TNFRSF6B, TNFSF15, TNS3, TPD52L1, TRIP6, TSC22D1, UBA7, UBASH3B, UGT2A3, UNC93A, UPK3A, VAV1, WFDC2, WNT11, YBX2, ZCCHC24, ZG16B, ZNF362, ZNF613
Column: 13073_2021_996_MOESM4_ESM.xlsx-SATB1-HIT
Caption: Additional file 4. Supporting data for Cluster 2 genes (Complete list of HITs and functional enrichment results)

Genes (146): AAMP, ACTL6B, ACTN1, ADO, AHRR, AIRE, ARFRP1, ARHGEF2, ASXL1, ATG16L1, ATG5, AUH, CARD9, CCDC85B, CDC37, CDKAL1, CEBPB, CEP72, CFL1, CHP1, CISD1, CLN3, CPEB4, CTH, CUL2, DENND1B, DLD, DUSP16, ERAP2, ERRFI1, ETS2, FIBP, FOS, FOSL1, FOSL2, FOXD1, FOXF1, FOXO1, FUT2, GATD3, GIGYF1, GIPC2, GNA12, GNB2, GPBAR1, GPR12, GPR35, GSDMB, HDAC7, HINT1, HNF4A, IFIH1, IKZF1, INAVA, INTS11, IPMK, IRF1, IRF5, IRF8, IRGM, ITLN1, JAK2, JAZF1, KIF21B, KIF3B, KPNA7, KSR1, LACC1, LRRC32, LRRK2, MACROH2A1, MAGI3, MAP3K8, MMP24, MTMR3, NDFIP1, NFKB1, NKX2-3, NOD2, NR5A2, NRBP1, NUPR1, NXPE1, ORMDL3, OTUD3, PARK7, PEX3, PITX1, PNKD, POFUT1, POP7, PPM1G, PPP5C, PSMG1, PTGER4, PTPN1, PUSL1, RASGRP1, RCL1, RIPK2, RIT1, RNF186, RNFT1, RORC, RPL3, RPS6KA4, RSPO3, RTEL1, RXFP4, SATB1, SBNO2, SFMBT1, SLAIN2, SLC22A4, SLC22A5, SLC26A3, SLC2A13, SLC2A4RG, SLC9A3, SMAD3, SMAD7, SMURF1, SPRED2, SSR2, STAT3, SYT11, TAGAP, TM9SF4, TMED10, TMEM17, TMEM258, TRIB1, TSPAN14, TTPAL, TYK2, UBAC2, UBQLN4, USP12, USP25, YDJC, ZBTB40, ZFP36L1, ZFP90, ZFP91, ZGPAT, ZMIZ1
Column: 13073_2021_996_MOESM1_ESM.xlsx-Table_S1-Unnamed_4; 13073_2021_996_MOESM1_ESM.xlsx-Table_S4-Table_S4
Caption: to test in our transcriptome-based screen for IBD gene functions, we focused on the **1**  Additional file 1: Supplementary Tables S1-S12

Genes (47): AAMP, ADAM30, ADO, ARFRP1, ASXL1, B3GNT2, BANK1, CCDC85B, CDC37, CEBPB, CFL1, CISD1, CLN3, CPEB4, DUSP16, ETS2, FIBP, FUT2, GATD3, GNB2, GPR12, GPR35, HINT1, INTS11, JAZF1, MACROH2A1, MAGI3, MUS81, PARK7, PNKD, POP7, PPM1G, PUSL1, RMI2, RNF186, RPL3, RTEL1, SATB1, SLC26A3, SLC2A13, SLC2A4RG, SPRED2, SSR2, TMEM258, USP12, USP25, ZFP90
Column: 13073_2021_996_MOESM1_ESM.xlsx-Table_S2-Table_S2
Caption: to test in our transcriptome-based screen for IBD gene functions, we focused on the **1**  Additional file 1: Supplementary Tables S1-S12

Genes (29): AKR1C2, CASP1, CYP1A1, EPSTI1, FCGBP, FFAR2, HEPACAM2, HLA-B, HPRT1, IFI44L, IFI6, IFIH1, IFITM1, IFNB1, MS4A8, MX1, MX2, NEUROD2, NEUROG3, NR1H4, OAS2, PAX4, PIGR, SCG2, SCG5, SCGN, SLC15A3, SST, UBE2L6
Column: 13073_2021_996_MOESM1_ESM.xlsx-Table_S3-Table_S3
Caption: to test in our transcriptome-based screen for IBD gene functions, we focused on the **1**  Additional file 1: Supplementary Tables S1-S12

Genes (144): AAMP, ACTL6B, ACTN1, ADO, AHRR, AIRE, ARFRP1, ARHGEF2, ASXL1, ATG16L1, ATG5, AUH, CARD9, CDC37, CDKAL1, CEBPB, CEP72, CFL1, CHP1, CISD1, CLN3, CPEB4, CTH, CUL2, DENND1B, DLD, DUSP16, ERAP2, ERRFI1, ETS2, FIBP, FOS, FOSL1, FOSL2, FOXD1, FOXF1, FOXO1, FUT2, GIGYF1, GIPC2, GNA12, GNB2, GPBAR1, GPR12, GPR35, GSDMB, HDAC7, HINT1, HNF4A, IFIH1, IKZF1, INAVA, INTS11, IPMK, IRF1, IRF5, IRF8, IRGM, ITLN1, JAK2, JAZF1, KIF21B, KIF3B, KPNA7, KSR1, LACC1, LRRC32, LRRK2, MACROH2A1, MAGI3, MAP3K8, MMP24, MTMR3, NDFIP1, NFKB1, NKX2-3, NOD2, NR5A2, NRBP1, NUPR1, NXPE1, ORMDL3, OTUD3, PARK7, PEX3, PITX1, PNKD, POFUT1, POP7, PPM1G, PPP5C, PSMG1, PTGER4, PTPN1, PUSL1, RASGRP1, RCL1, RIPK2, RIT1, RNF186, RNFT1, RORC, RPL3, RPS6KA4, RSPO3, RTEL1, RXFP4, SATB1, SBNO2, SFMBT1, SLAIN2, SLC22A4, SLC22A5, SLC26A3, SLC2A13, SLC2A4RG, SLC9A3, SMAD3, SMAD7, SMURF1, SPRED2, SSR2, STAT3, SYT11, TAGAP, TM9SF4, TMED10, TMEM17, TMEM258, TRIB1, TSPAN14, TTPAL, TYK2, UBAC2, UBQLN4, USP12, USP25, YDJC, ZBTB40, ZFP36L1, ZFP90, ZFP91, ZGPAT, ZMIZ1
Column: 13073_2021_996_MOESM1_ESM.xlsx-Table_S5-Table_S5
Caption: to test in our transcriptome-based screen for IBD gene functions, we focused on the **1**  Additional file 1: Supplementary Tables S1-S12

Genes (12): CEBPA, ESX1, HNF4G, IRF1, IRF2, IRF7, IRF8, IRF9, NFKB2, PRDM1, REL, RELA
Column: 13073_2021_996_MOESM1_ESM.xlsx-Table_S6-Unnamed_2
Caption: to test in our transcriptome-based screen for IBD gene functions, we focused on the **1**  Additional file 1: Supplementary Tables S1-S12

Genes (104): ARL9, BATF2, BTN3A2, BTN3A3, C6orf15, CAP2, CASP1, CCL20, CCL5, CD83, CEACAM1, CFB, CMPK2, COXFA4L3, CPVL, CXCL10, CXCL11, CYP2J2, DDX60, DHRS2, DHX58, EIF2AK2, EPHX4, EPSTI1, FSIP1, GBP1, GBP4, GDPD5, GSDMB, HELZ2, HFE, HLA-A, HLA-B, HLA-E, HLA-F, HLA-G, IFI16, IFI27, IFI35, IFI44, IFI44L, IFI6, IFIH1, IFIT1, IFIT2, IFIT3, IFITM1, IFITM2, IFITM3, IFNB1, IFNL1, IL32, IRF7, IRF9, ISG15, ISG20, LAMP3, LGALS9, LMO2, LTB, MX1, MX2, NR4A2, OAS1, OAS2, OASL, PARP10, PARP12, PARP14, PARP9, PHF11, PI3, PIK3AP1, PLEKHA4, PLSCR1, PMAIP1, PPM1K, PRB1, PSMB8, PSMB9, RAET1L, RGCC, RIGI, RSAD2, RTP4, SHFL, SLC15A3, SLFN5, SP100, SP110, STAT1, TAP1, TAP2, TENT5A, TMEM140, TNFSF10, TNFSF13B, TRANK1, TRIM21, TRIM5, UBE2L6, USP18, XAF1, ZC3HAV1
Column: 13073_2021_996_MOESM1_ESM.xlsx-Table_S9-Table_S9
Caption: to test in our transcriptome-based screen for IBD gene functions, we focused on the **1**  Additional file 1: Supplementary Tables S1-S12

Genes (14): AKR1C2, CASP1, CHP2, COXFA4L3, CYP1A1, ENPP2, FCGBP, HEPACAM2, MS4A8, NR1H4, PIGR, RETREG1, SI, SST
Column: 13073_2021_996_MOESM1_ESM.xlsx-Table_S11-Table_S11
Caption: to test in our transcriptome-based screen for IBD gene functions, we focused on the **1**  Additional file 1: Supplementary Tables S1-S12

Genes (13): AKR1C2, CASP1, CHP2, COXFA4L3, CYP1A1, ENPP2, FCGBP, HEPACAM2, MS4A8, NR1H4, PIGR, SI, SST
Column: 13073_2021_996_MOESM1_ESM.xlsx-Table_S12-Table_S12
Caption: to test in our transcriptome-based screen for IBD gene functions, we focused on the **1**  Additional file 1: Supplementary Tables S1-S12

Paper: PMC8582123 (part 2 of 2)
